Paper: PMC5290614
Gene lists read by software from the paper's tables and supplementary files (Rummagene). Names were converted to human gene symbols, whatever the organism studied; row order is not kept.

Column: 12859_2017_Article_1479.nxml--Gene
Caption: by taking the union of the bootstrap trees obtained from the analyses of the **1**  Characters per gene partition for each mtDNA data setATP8ND4LND3COIIATP6COIII12SND1ND2CytB16StRNAsND4COIND5Total Trees
Genes (11): MT-CO2, MT-ATP6, MT-ND3, MT-CO3, MT-ND4L, MT-ND4, MT-CO1, MT-ND1, MT-ND2, MT-ND5, MT-ATP8
